Paper: PMC10685595
Gene lists read by software from the paper's tables and supplementary files (Rummagene). Names were converted to human gene symbols, whatever the organism studied; row order is not kept.

Column: 12863_2023_Article_1175.nxml--Transcription_factor
Caption: software to predict the transcription factor binding sites (TFBSs) change of the seven SNPs (g.**4**)  Changes of TFBSs caused by the SNPs in the 5′flanking region of KLF6SOX18GATA2GATA1GATA3EVX2EMX2EVX1NR1I3FOXC1FOXL1NPAS4SOX15KLF4ATF1HIC2SOX10ERGKLF12
Genes (18): NR1I3, FOXC1, ATF1, SOX10, SOX18, GATA1, SOX15, EMX2, HIC2, ERG, GATA3, KLF12, FOXL1, GATA2, EVX2, NPAS4, KLF4, EVX1
